Gene lists read by software from the paper's tables and supplementary files (Rummagene). Names were converted to human gene symbols, whatever the organism studied; row order is not kept.

Genes (113): ITGA5, INSR, APP, F2RL3, HLA-F, COL6A1, JAM2, CD22, F2R, SDC1, ANXA1, FPR1, EREG, CXCL2, ITGA3, EPHA2, COL6A3, ADM, SPP1, ANGPT2, MIF, HLA-DPB1, ITGA2, THBS2, NECTIN4, NECTIN1, MDK, AREG, HLA-DQA1, NOTCH3, LAMB3, PTPRC, CXCL12, LAMA2, LGALS9, COL6A2, C3, C3AR1, PRSS1, PDGFA, ADGRE5, CXCL8, CD46, COL4A2, PRSS3, THBS1, PDGFRB, PDGFRA, DSC3, CD99, MET, DSC2, F11R, HLA-DMA, CXCL1, EFNA1, HLA-DRB1, FN1, ITGAV, LAMA4, ICAM1, TGFA, CD96, VEGFA, CDH1, MPZL1, ANGPTL4, ITGB4, DSG2, IGF1, FLT1, SDC4, ITGB2, LAMA3, ITGAX, THBS4, CD4, ITGB5, NAMPT, ITGA6, LAMC2, ITGA1, CXCR4, LAMB1, EGFR, NUCLEOLIN, COL4A1, HLA-DQB1, LAMA5, LILRB1, CD36, JAG1, CXCL3, CD74, PRSS2, HLA-DPA1, CD55, ANGPTL2, HBEGF, COL1A2, CD47, ACKR1, LAMC1, COL1A1, MRC1, HGF, ITGB1, CD44, CCL5, GZMA, HLA-DRA, PILRA, CALCRL
Column: 41598_2024_62668_MOESM2_ESM.xlsx-Sheet1-Table_S2_Macrophage-associated_receptor_and_ligand_genes

Paper: PMC11133315
